Gene lists read by software from the paper's tables and supplementary files (Rummagene). Names were converted to human gene symbols, whatever the organism studied; row order is not kept.

Genes (660): ABCG1, ACKR1, ACKR2, ACKR5, ACP7, ACVR1, ADCY5, ADGRF3, ADGRG2, ADIPOQ, ADM2, ADPGK, AGA, AGER, AGPAT2, AGRP, AGTR2, AHSG, AJAP1, ALB, AMELX, AMELY, AMTN, ANGPTL5, ANGPTL8, ANO5, ANO7, ANOS1, APCDD1L, APCS, APOA5, APOC2, APOC3, ARSA, ART5, ASIC2, ASIP, ASTN2, ATP1B2, ATRAID, AVP, AVPR1A, AVPR2, AXL, BCAM, BGN, BMP3, BPHL, BPIFA3, BPIFB3, BRICD5, BTBD17, BTC, BTLA, BTN2A2, C14orf93, C19orf18, C1QL3, C1QTNF2, C1R, C1orf54, C2orf66, C3, C3AR1, C5AR1, C6orf120, CACNG4, CADM4, CALCR, CALHM1, CALR, CALR3, CALU, CALY, CARTPT, CBLN3, CBLN4, CCDC126, CCDC47, CCK, CCKAR, CCL16, CCL17, CCL2, CCL21, CCL24, CCL5, CCR4, CCRL2, CD14, CD164, CD164L2, CD19, CD2, CD200, CD248, CD300A, CD300C, CD300E, CD300LF, CD320, CD37, CD3G, CD4, CD44, CD53, CD59, CD6, CD68, CD74, CD81, CD84, CD9, CD99, CDCP1, CDH10, CDH11, CDH15, CDH24, CDH7, CDSN, CEACAM1, CEACAM18, CELA1, CFAP95, CFC1, CFHR1, CFP, CGA, CGB2, CHI3L2, CHRDL1, CHRDL2, CHRM3, CHRNA1, CHRNA6, CHRNE, CHRNG, CKAP4, CLCC1, CLDN11, CLDN19, CLDN2, CLDN20, CLDN3, CLDN8, CLEC10A, CLEC2A, CLEC4M, CLPS, CLTRN, CLU, CNDP1, CNGB1, CNNM2, CNPY3, CNTFR, CNTN1, CNTNAP1, COL9A3, COLEC10, COMT, CPAMD8, CREG2, CRELD2, CRHR1, CRLF1, CSAG1, CSF1R, CSF3, CSH1, CSPG5, CST4, CST6, CST7, CST8, CSTL1, CT83, CTF1, CTRB1, CTRB2, CTSD, CTSH, CTSS, CX3CL1, CXCL1, CXCL10, CXCL16, CXCL6, CXCL9, CXCR1, CXCR2, CXCR4, DEAF1, DEFA1, DEFB109B, DEFB113, DEFB116, DEFB130A, DEFB130B, DHH, DKK1, DLK1, DLK2, DMP1, DNASE1, DRAXIN, DRD5, DSC1, ECE1, ECRG4, EDAR, EDEM2, EDNRA, EFEMP2, EGF, ENDOU, ENG, ENPP7, ENTPD8, ENTREP1, EPDR1, EPGN, EPHA2, EPHA4, EPHA5, EPHB2, EPHB4, ERO1A, ERP27, ERP44, EVC2, F13B, F3, FAM168B, FAM174A, FAM180A, FAM24B, FAM3A, FAM3C, FAM3D, FAS, FAT2, FCAMR, FCGR2C, FCGR3A, FCN2, FETUB, FGF1, FGF17, FGF7, FGFRL1, FMR1NB, FREM1, FREY1, FSHB, FSTL5, FZD10, FZD7, GABRP, GAL, GCG, GDF15, GDPD2, GFRA1, GHSR, GINM1, GLDN, GLT1D1, GNLY, GNPTG, GP2, GP6, GPC1, GPC6, GPER1, GPR12, GPR156, GPR15LG, GPR25, GPRC6A, GPX5, GRM2, GRM4, GRN, GSG1L, GSG1L2, GUCY2C, GYPC, GZMA, GZMM, HAPLN1, HAPLN2, HAVCR1, HAVCR2, HEXB, HLA-DRB3, HLA-DRB4, HSPA13, HTR1B, HTR2B, HTR7, ICAM1, ICAM2, ICAM3, IFI30, IFNA17, IFNA5, IFNA8, IFNL1, IFNL2, IFNL3, IGFBP7, IGFLR1, IGIP, IGSF21, IHH, IL10, IL12B, IL13RA1, IL15RA, IL17F, IL1RAPL2, IL22RA1, IL22RA2, IL25, IL27RA, IL4I1, IL5, INSL3, INSL4, INSRR, ISM2, ITPR2, ITPRIP, IZUMO1R, JAM2, KCNA6, KCNK1, KCNK4, KCNMB3, KIR2DS2, KIR3DS1, KIRREL1, KLK8, KLRC2, KLRD1, KREMEN2, KRTDAP, LAIR1, LAIR2, LAMP5, LCN2, LDLRAD3, LECT2, LGALS1, LGALS3, LGALS7, LHB, LHFPL1, LHFPL5, LIF, LILRA2, LILRA3, LILRA6, LPL, LRP10, LRRC24, LRRC52, LRRC8D, LUM, LY6K, LYPD3, LYPD4, LYZL1, MAN2B1, MANF, MARCHF4, MATN2, MCFD2, MEGF6, METTL24, MFAP4, MFGE8, MFRP, MFSD2A, MIA, MINPP1, MLN, MMP16, MMP9, MPO, MPZ, MPZL2, MPZL3, MSMB, MSMP, MTNR1B, MUC15, MUC20, MUC21, MUC7, MUCL3, MYDGF, MYORG, NAAA, NALCN, NCR1, NCR2, NCSTN, NECTIN1, NECTIN4, NGFR, NGRN, NLGN1, NMUR1, NPC2, NPDC1, NPFFR1, NPPA, NPY1R, NRG2, NRN1L, NTF4, NTRK1, NTRK3, NUCB1, OAS1, OCA2, ODAM, ODAPH, OLFM1, OMG, OPN4, OPRD1, OPRL1, OR2T4, OS9, OSCAR, OTOL1, OTOR, OVGP1, P2RX1, P2RX4, P2RX5, P4HB, PACC1, PARM1, PCDH10, PCDHB3, PCDHB5, PCDHGC3, PDGFA, PDIA2, PDIA3, PDIA6, PEBP4, PGA4, PGF, PGLYRP1, PGLYRP2, PGLYRP4, PIGR, PLA2G10, PLA2G2A, PLA2G5, PLXDC1, PM20D1, PMCH, PNLIPRP1, PNLIPRP2, PODXL2, POGLUT2, POMC, PPBP, PPIA, PRG3, PRH1, PRLHR, PRLR, PROCR, PROK2, PROM2, PRRG4, PRRT1, PRSS41, PSCA, PSG1, PSG2, PSG4, PSORS1C2, PTCRA, PTHLH, PTN, PTPRG, PTPRR, PTX4, QRFP, RAET1E, RAMP2, RAMP3, RARRES2, RCN2, RETNLB, RLN1, RLN2, RNASE8, RNF148, ROBO4, RS1, RTBDN, RTN4R, RTN4RL1, RTN4RL2, S100A12, S1PR3, SAA2, SCARA3, SCGB1A1, SCGB1C2, SCGB1D4, SCGB3A1, SCN3B, SCN5A, SCN7A, SCN8A, SCTR, SDC3, SDC4, SECTM1, SEMA3B, SEMG2, SERPINA3, SERPINE1, SERPINF1, SERPINH1, SFRP4, SFTPB, SGCA, SGCG, SHISA2, SHISA6, SHISA7, SHISA9, SHISAL1, SIDT1, SIGLEC10, SIGLEC12, SIGLEC15, SIGLEC6, SIRPA, SLC10A4, SLC1A4, SLC22A1, SLC22A11, SLC22A31, SLC22A9, SLC24A2, SLC24A3, SLC24A4, SLC2A12, SLC38A2, SLC39A14, SLC39A4, SLC44A4, SLC5A1, SLC5A8, SLC6A15, SLC6A19, SLC6A8, SLC6A9, SLC8B1, SLCO1B3, SLCO2B1, SLCO4A1, SLPI, SMIM23, SMOC2, SMR3A, SNORC, SOSTDC1, SPACA6, SPACA7, SPARC, SPARCL1, SPATA20, SPINK9, SPMIP8, SPRING1, SRGN, SSTR4, ST14, SULF2, SUSD4, SUSD6, SV2A, TAAR9, TAFA2, TAFA3, TAFA5, TAS1R3, TENM1, TEX29, TFF3, TGFA, TGFB2, TGOLN2, TIMD4, TIMP3, TM2D3, TM9SF3, TMC1, TMC4, TMC5, TMEM120A, TMEM123, TMEM169, TMEM235, TMEM8B, TMEM9, TMIGD1, TMPRSS11D, TMPRSS5, TNFRSF10B, TNFRSF14, TNFRSF19, TNFRSF1B, TNFRSF21, TNFRSF9, TOR3A, TPBG, TPP1, TRABD2B, TRARG1, TRH, TRPC3, TRPM3, TSKU, TSLP, TSPAN15, TSPAN2, TSPAN31, TSPAN9, TTR, TXN, TXNDC12, TYROBP, UGT1A1, ULBP1, UPK1A, UTS2R, VEGFB, VEGFD, VSIG10, WFDC12, WFDC5, WNT8A, WNT9B, ZACN, ZG16B
Column: NIHMS1996746-supplement-2.xlsx-Sheet1-Unnamed_3

Paper: PMC11959484
